Source: Rummagene, which extracts columns of genes from supplementary tables. Genes are given as human symbols even where the study used another organism, and not in the table's order.

Genes (76): ANGPTL4 AOX1 ATXN3 BLVRA CRYAA CRYAB DDB1 DDB2 DNAJA4 DNAJB9 DNAJC6 DUOX2 DUOXA1 ERCC4 GPX4 HMOX1 HMOX2 HSF4 HSPA14 HSPA1A HSPA8 HSPB1 HSPB7 HSPD1 HSPE1 LONP2 LONRF1 MBD4 MBOAT2 MGST3 MSRA MT2A MT3 NBR1 NOX1 PARP16 PARP6 PARP8 POLE POLE3 POMP PRDX3 PSMA7 PSMB1 PSMB3 PSMC3 PSMC6 PSMD4 PSME3 PXDN RAD21L1 RAD23B RAD51D RFC1 SCARF1 SCD5 SIRT1 SIRT5 SIRT6 SMURF1 SOD1 TMX3 TNFRSF11A TNFRSF18 TNFRSF21 UBB UBE2G2 UBE4B UCHL1 UCHL5 UFD1 UIMC1 UNG WWP1 XRCC2 XRCC4
Column: main.nxml--Symbol
Caption: literature search [2], [6], [7]. All analyses were performed using the R statistical software **Table 1**  Microarray data analysis centered on the genes encoding proteins involved in the regulation of the redox homeostasis(SA/NI)Cluster 1: Genes encoding non mitochondrial proteins involved in Reactive Oxygen Species (ROS) generationANGPTL4AOX1AOX2DUOX2DUOXA1NOX1PXDNSCARF1SIRT1SIRT5SIRT6TNFRSF11ATNFRSF18TNFRSF21Cluster 2: Genes encoding antioxydant enzymesBLVRAGPX4HMOX1HMOX2MGST3MT2AMT3PRDX3SOD1TXNDC10Cluster 3: Genes encoding heat shock or chaperone proteinsHSF3HSF4CRYAACRYABHSPE1HSPB1HSPB7HSPD1DNAJA4DNAJB9DNAJC6HSP67B2HSP70HSPA14HSPA8Cluster 4: Genes encoding proteins involved in DNA repair processesPARP6PARP8PARP16XRCC2XRCC4ERCC4RAD21L1RAD51L3RAD23BDDB1DDB2POLEPOLE3RFC1UNGMBD4Cluster 5: Genes encoding proteins involved repair or degradation of damaged proteinsMSRAPSMA7PSMB1PSMB3PSMC3PSMC6PSMD4PSME3–POMPSMURF1UBBUBE2G2UBE4BUCHL1UCHL5UFD1LUIMC1WWP1LONP2LONRF1ATXN3NBR1Cluster 6: Genes encoding proteins involved in lipid membrane compositionMBOAT2SCD5

Paper: PMC5061121
